Paper: PMC4588856
Gene lists read by software from the paper's tables and supplementary files (Rummagene). Names were converted to human gene symbols, whatever the organism studied; row order is not kept.

Column: supp_dyu198_ije-2014-03-0253-File005.xlsx-Southern_natives-Closest_gene_s
Caption: Supplementary Data
Genes (11): ALCAM, ASAP2, BPNT2, C7orf25, DCTN1, DSCAM, EHMT2, HSPA8, KRT1, RTTN, SLC43A1

Column: supp_dyu198_ije-2014-03-0253-File005.xlsx-North-western_natives-Closest_gene_s
Caption: Supplementary Data
Genes (28): ACSF3, APC2, BCL2L12, CHLSN, COL25A1, CRTAC1, CYFIP1, DHX16, DISP3, ESM1, GRIN1, KAT8, MAD1L1, MIS18BP1, NTNG2, PCDHB11, PCDHB4, PCDHB6, PLA2G6, S100A3, SELPLG, SLC29A4, SPEF2, TBC1D7, TP53TG3D, TRAF3, ZNF506, ZNF727
